Paper: PMC10957079
Source: Rummagene, which extracts columns of genes from supplementary tables. Genes are given as human symbols even where the study used another organism, and not in the table's order.

Column: pgen.1011196.s007.docx-0-Gene_name
Genes (16): TPI1, TKT, ACLY, ACACA, MDH2, FAS, MINPP1, MDH1, GPI, PHKA2, G6PD, ISYNA1, GAPDH, ACADVL, DLAT, RPE
